Paper: PMC1242211
Gene lists read by software from the paper's tables and supplementary files (Rummagene). Names were converted to human gene symbols, whatever the organism studied; row order is not kept.

Column: gb-2005-6-9-r76-S2.xls-a-SYMBOL
Caption: a table providing the gene information for Figures 3 and 4 (additional data file **2**)  Additional data file 2Supplementary information on the genes shown in Figures 3 and 4 in Worksheet S2A and S2B respectively. This includes references to the function of genes that lend support to our model feature selection, plus references the previously reported role of many genes in cancer  Click here for file
Genes (46): SEC24D, ADGRL1, ACP5, IL17B, GRIA3, SLF2, ANKH, LPL, MATN1, GRM1, MMP3, AKR1B10, AP3B2, VSNL1, PPARG, COL9A2, CHRNA1, RAPSN, MAPT, BCL11A, TCF3, KRT19, PRKCB, TNFRSF11B, CACNA2D3, FGFR4, CBX5, ITK, CALCB, COL3A1, GPD1, MATN3, TLE1, OMD, NINJ2, PLIN1, COL9A1, BCOR, DMP1, IBSP, SNAP25, CRABP1, TBXT, SLC26A4, CD36, ACACB

Column: gb-2005-6-9-r76-S2.xls-b-SYMBOL
Genes (50): CST6, FGF1, DUSP6, HSPB2, P3H2, CHN1, LGR5, ADGRG2, TGFA, PDGFRA, ABCG2, ADH1B, ACTA1, PRUNE2, MPPED2, SIX2, TPM2, ANKH, MYL4, LAMB1, EPB41L4B, DCN, TRIB2, RRAGD, ANO1, PLA2G2F, PRAME, AGTR2, PLCB4, SOX11, SPRY2, PDE4DIP, DIRAS2, ZFHX4, LUM, ISLR, PTX3, SPRY4, CDCP1, CD24, SHANK2, TFPI2, CTAG1B, EMX2, CDH2, AHNAK2, CDH1, WNT5A, SPARCL1, ACOT7
